Paper: PMC5886170
Source: Rummagene, which extracts columns of genes from supplementary tables. Genes are given as human symbols even where the study used another organism, and not in the table's order.

Column: ddx328.nxml--Ref_Alt
Caption: such variants within 11 different loci, all of which were previously reported susceptibility loci (**Table 1**)  Exome-wide significant protein-altering variantsIL23RC1orf68T159PIFIH1I923VERAP1K528RIL13TRAF3IP2R83WY1156CSTAT2HSD3B7TYK2V362FI684SA736EFUT2SNAI1
Genes (7): ERAP1 IFIH1 KPLCE PDE4A REV3L TRAF3IP2 TYK2

Column: ddx328.nxml--Gene
Genes (11): ERAP1 FUT2 HSD3B7 IFIH1 IL13 IL23R KPLCE SNAI1 STAT2 TRAF3IP2 TYK2

Column: dand_exomewideassociationstudy_hmg_2017_supplementaryexcel_ddx328.xlsx-Supp_Table_5-Unnamed_38
Caption: Click here for additional data file
Genes (37): CLEC16A COL28A1 CYP2J2 DRC7 ERAP1 ETS1 EXOC2 FBXL19 FUT2 HSD3B7 ICAM5 IFIH1 IL12B IL13 IL23R IL6R KPLCE PDE4A PLCL2 POU2F3 PRORP PUS10 RAD50 RASIP1 REL REV3L RNF145 SNAI1 STAT2 STAT3 STX4 TNFAIP3 TNFSF15 TNP2 TRAF3IP2 TYK2 ZC3H12C

Column: dand_exomewideassociationstudy_hmg_2017_supplementaryexcel_ddx328.xlsx-Supp_Table_5-Unnamed_42
Caption: Click here for additional data file
Genes (13): ERAP1 FUT2 HSD3B7 IFIH1 IL13 IL23R KPLCE PDE4A REV3L SNAI1 STAT2 TRAF3IP2 TYK2

Column: dand_exomewideassociationstudy_hmg_2017_supplementaryexcel_ddx328.xlsx-Supp_Table_10-Unnamed_5
Caption: Click here for additional data file
Genes (6): IFIH1 IL23R RIGI STAT2 TNFAIP3 TYK2

Column: dand_exomewideassociationstudy_hmg_2017_supplementaryexcel_ddx328.xlsx-Supp_Table_12-Unnamed_9
Caption: Click here for additional data file
Genes (18): AKAP13 BAD CARD14 COQ10A ERAP1 FUT2 IL23R KLRC3 MLX PLCB3 RASIP1 RIGI RPS6KA4 RUNX3 TRAF3IP2 TRIM47 TYK2 YDJC
